Paper: PMC11297013 (part 3 of 3)
Source: Rummagene, which extracts columns of genes from supplementary tables. Genes are given as human symbols even where the study used another organism, and not in the table's order.

Column: 262_2024_3767_MOESM2_ESM.xlsx-Table_S7-degs_B-Table_S7_Differentially_expressed_genes_of_B_and_plasma_cell_subclusters
Genes (2210): PUM2, RHOH, LINS1, HMGA1, EBF1, PNRC2, SIGIRR, SDCCAG8, RBBP6, TSHZ2, TIAM2, INTS6L, PTPRK, CPPED1, H1-4, CCDC50, PARP1, PLEKHG2, GLO1, PTPN1, TRIM38, OGFRL1, RASA3, CREB1, CRTAP, ULK3, ITSN2, ZDHHC21, SNRNP200, ZCCHC7, TOMM5, MYO1G, YWHAH, KMT2A, TNFRSF13C, TENT5C, ATP5MC2, TMEM140, PHYKPL, LY6E, DNAAF1, HNRNPU, P4HB, TFEC, PLEKHO2, LY96, NAP1L1, DHRS9, VPREB3, BLOC1S2, TPK1, ITM2C, ACAA2, YBX3, GNB5, CIBAR2, MRPL1, EIF3K, TCEA1, SMIM14, SELENOW, PTPN7, APPL1, UBA52, SLC7A5, PER1, EVL, R3HDM1, CACNA1D, SBNO1, HNRNPH3, SIPA1L3, SEMA4D, IL18BP, BMP2K, GCSAM, BSG, TRAF5, AMN1, BRK1, NSF, MT1X, MAGT1, IL13RA1, NIN, FMNL2, VPS26A, METTL8, ARPC5, SWAP70, IKZF1, HDLBP, RNMT, HLA-DQB1, RESF1, SETD2, SETX, FERMT3, AQP3, PAXX, TMEM208, PLEKHM2, PTRHD1, ETS1, BTG2, CMIP, RSRP1, ZYX, ITPKB, FUS, OAZ1, SFXN1, CAST, EZR, FAM13B, CDV3, ADRM1, TNFSF9, SYS1, SGPP1, NLK, SERPINB9, SH3BP2, CCDC32, CCSER1, H2AJ, ATP5PO, ARID5A, XRCC5, SMAGP, MPZL3, PSME1, GART, WSB1, ATP1A1, RC3H2, FAAH2, POU3F1, PLEK, ARHGDIB, ABRACL, RBM8A, RBMX, LIMD2, KLF2, DOP1B, GSN, RNASEK, IFI16, NUCKS1, HMBOX1, CLIP2, UBE2V1, ACTR3, PLPP5, ACAP1, PWP1, SMCO4, DUS2, OSBPL8, UPF2, STRBP, GALNT1, TMEM131L, MZT2B, NDUFA13, ETFA, GATAD2A, PIM2, TRAF3IP3, COL9A2, ATP6V1G1, CDK19, LOC102723407, HP1BP3, ITGA6, NEMF, RASSF3, TOMM20, STK24, MRPS21, UBE2I, ALOX5, HIVEP1, HSH2D, ATP5F1E, ERLEC1, DAZAP2, ATE1, IL21R, SLC3A2, ACADVL, MYL6B, KCNQ5, INSIG2, NCOA4, COMMD4, FOS, CSNK1A1, NGLY1, FUT8, PDIA6, JSRP1, ERN1, CD22, NCF1, CD79B, CLEC17A, ZFAND6, CDC42, TMEM131, COMMD6, DTX1, YBX1, SEMA7A, H3-3A, DENND4C, TRABD, ETFRF1, RNASET2, PLEKHO1, CKAP4, IFITM3, CAPG, UBE2E2, TGIF1, TMSB10, POGK, ST3GAL5, CTSH, STX7, FBXW7, DGKA, TMED2, PHKB, PBXIP1, BATF, GDI2, SRP14, NEIL1, HCLS1, BICRAL, SCAF11, LSM14A, SYT11, IRF1, ARHGEF12, MBP, CSNK1G2, C9orf72, ANXA4, PIK3R1, SLC20A1, RCAN3, CD69, TMEM109, TLR9, PRR13, IDS, NT5DC1, ASL, CD38, SLC1A5, KCNMA1, PRKD3, TTN, GNG10, SLA, NCK2, SUSD3, ALOX5AP, ZNF24, HABP4, LIMK1, SIL1, GSAP, FCGR2B, FOSL2, TCTN3, CITED2, CCDC141, CDKN1B, HNRNPA0, CSRNP1, TPT1, ANKRD28, FNIP1, SELL, ACSL1, UGT8, AKAP13, SRFBP1, GNAI2, C16orf54, ARHGAP25, NEDD9, FKBP11, NFKBIZ, HADHA, SNU13, ATP2B1, MYL9, TXNDC11, IER5, RCC2, SLC25A5, ARL4A, UHRF2, ARL13B, SLC50A1, PPM1K, ATF3, FAM3C, LSP1, TMEM156, TRAM1, EEF1G, GPI, PRELID1, TIMP1, JDP2, PLEKHJ1, AFF3, ACP5, MAP3K5, RMI2, BRIX1, POLE4, KDM5B, ALG5, POLD4, APBB1IP, MYO1D, SRGN, GLUD1, PRDX4, EEF2, SMIM29, E2F5, FUCA2, BCL2A1, TNIK, TERF2, TMEM163, YWHAZ, MIIP, STX12, CD96, LHPP, H2BC12, DOK3, KLHL5, SPIB, EGR2, OSBPL10, MFHAS1, RIOK3, PNOC, CDKN1A, SERTAD2, NHP2, UBA3, TGM2, ANKRD44, NUDT4, PARP3, NICOL1, TBC1D1, MEF2A, ABI3, FBL, AP2S1, ADPRM, HNRNPA1, SP100, SLC16A7, WASHC4, FARP2, TOMM7, ISG20, DUT, M6PR, FADS3, SNX2, APP, ZNF770, GYPC, FOSB, KLK1, USF3, KLF4, NFKB1, NDE1, OAS1, ANKRD33B, TMED9, SEC11A, TNIP1, LDAF1, ENO2, BACH1, CEP43, CXCR5, ZBTB7A, COX5A, SNED1, CADPS2, EIF3F, BID, PNPLA8, PRPF8, PNP, HLA-DQA1, MDM4, KMT2E, SAV1, PGAM1, EIF2AK4, TEX264, LMNB1, MCM5, CXCR4, RAB33A, SCRN1, CEP85L, CHD1, PITPNC1, CDK5R1, CIB1, LMAN1, RGS1, SLC38A11, DNAJB11, MYH9, ROCK1, CORO1A, SRSF5, TUBB, ANK3, RBM38, ADGRG5, C1D, NT5DC2, UBR4, SRRM2, NR4A1, OGA, CADM1, PLAG1, PTGES3, IRF7, ATP6V0B, PPM1M, RASGRP2, AP1B1, PPP1R16B, MED10, HLA-DMA, CNBP, PPT1, TMEM38B, CD1C, CEP170, WTAP, DNAH8, SEC61B, SMAD3, VPS28, CALHM2, GMPPB, SOD1, CARD11, HMGN3, HSPA1A, NSMCE1, NUCLEOLIN, GNB4, ELMO1, PTPN18, PSMB8, RNF144A, ARMH1, FOXK2, ZNF250, TPM3, MBD4, GAPDH, FCRL3, MS4A7, CAPZB, MECP2, HYOU1, TXNDC15, DRAM2, B9D1, GTF2I, CNOT6L, NGRN, RNASEH2B, PYCR1, SKIL, PDE4D, CD79A, MIS18BP1, SOS1, C12orf42, ADA2, CLIC1, ARHGAP18, C1GALT1C1, ITM2B, DPYD, UVRAG, PHGDH, S100PBP, BEX4, MORF4L1, QTMAN, TP53INP1, SFMBT1, PMEPA1, FAS, PPIL4, RNF144B, TNFAIP3, ZRANB2, BNIP3L, SLC12A6, SLC25A6, ZFP36L1, VMP1, GRINA, PIK3IP1, JMJD6, CD27, MYDGF, MOB4, HLA-B, S100A6, EIF3H, MCTP2, TMEM123, CLIP1, FDFT1, DDX5, NUCB1, SNX8, TMEM59, MAP4K4, SSBP3, KPNA4, PRDM2, PAX5, JADE3, UBE2W, OSTC, NIBAN1, LDHA, LTA, KCNN4, RAB24, CAB39, OPTN, LACTB, IRF9, ATG4C, SERPINA9, WDR1, ELOA, TCIRG1, TNFRSF1B, QKI, CMSS1, PARP8, PYCARD, TBCC, CD19, ERC1, SGSM3, VSIR, ITFG1, DTNBP1, CDC37, ASAH1, CNOT2, LARGE2, TOX2, SREBF2, TBC1D10C, CHCHD10, HM13, GLMP, UTRN, MARCKS, NCOA1, MYADM, PIK3CA, MCOLN2, UBE2K, GRN, CUL3, KCTD12, EIF1B, LTA4H, VASP, NBPF15, CHI3L2, SIAH2, CLEC12A, ARHGEF3, PTGER4, PSAT1, SLAMF1, CHD3, PDCD1, GPR82, SDF2L1, USP47, RBM47, CCDC85B, ASXL1, MTCH2, CD44, MRPL44, LGMN, OSTF1, RHBDF2, ATXN2L, SELENOM, RGCC, PCM1, ANP32E, CNTRL, LDHB, MIDN, HVCN1, BTG1, HERPUD1, PINK1, LDLRAD4, SRP9, TBC1D5, KLF6, UQCC2, SDE2, FAM107B, NR4A3, GNG2, SP140L, UQCRH, CBX3, VAMP8, SESN1, SAP18, MOB1A, FCHSD2, EPHA4, BASP1, GDPD5, ANXA11, CBLB, SEPTIN9, UHMK1, RABEP2, PRKX, IRS2, NOP53, SCIMP, GABARAPL2, HLA-E, MICU3, S100A4, CIAO2A, COMMD2, OFD1, RASA2, HLA-DRA, SPI1, POLR1E, JOSD1, FCRL5, PPP1R12A, LOC102724971, SMYD3, SMC4, FOXO1, FCRL2, SMARCB1, CNKSR2, MTSS1, RAB8B, PTPN2, HLA-DRB1, RASL11A, GMFB, IMMP2L, SEPTIN6, PTK2, DUSP4, ABHD17A, ANKRD37, AP1S3, POLR1F, PTPRCAP, VIM, PPP3R1, FGD4, FNDC3A, PIKFYVE, TAF4B, PML, C6orf120, G3BP2, PRDM4, SINHCAF, PNISR, JUNB, P2RY14, TGFB1, PCED1B, CHMP1B, RABEP1, PXK, DGKD, BACE2, DHRS7, ST6GALNAC4, SYNGR3, LY9, LGALS9, P2RY10, JAZF1, KRAS, RSL1D1, CUTA, EP300, DOCK10, SLC38A1, DDHD1, EIF4G3, EED, LAPTM5, SYTL1, CREB3L2, TNFSF8, NLRC5, HLA-DQA2, ACSM3, ATP2A3, CYTH4, BTF3, SNX3, CHRAC1, DUSP2, RIPOR1, TUT7, CALM3, NDUFAF6, BTLA, INSIG1, PFN1, RIN3, LRRK2, RAB3GAP2, SLC9A7, SERPINB6, FBXL17, HNRNPUL1, ZNF107, SRPK2, NPM1, BRI3BP, IRF2BP2, CRIP1, NFAT5, ITGAL, NR1D2, NR3C1, REEP5, SEC24A, COQ2, MAP4K2, SLC25A1, FCRL1, ARID4B, TLE4, TSC22D3, RASSF2, YWHAQ, PTP4A3, CYRIB, OSER1, NIPA2, PBX3, UBXN1, CLEC2D, EFR3A, MYO1E, PRDX1, SSB, ESYT1, BAZ1B, BBC3, ASTE1, UBE2J1, IKZF2, DDX24, C19orf53, DIAPH1, SPATS2, ACTG1, IQGAP1, CD68, TSPAN13, DDAH2, NCR3, ARL14EP, BCAP31, CPEB4, PHACTR1, CTNNB1, RNF213, ABHD17B, GABARAPL1, BHLHE41, TBC1D22A, RAPGEF6, NOL7, KLF3, ZDBF2, CALHM6, CHMP7, MIXL1, IFNGR2, ARL6IP5, SAMD9L, SYNGR2, TAOK3, STX11, SIPA1L1, CD83, MAPK13, EGLN2, EIF4E2, CD74, COX14, BHLHA15, DNAJB6, SFT2D2, STAM, GPR18, DCAF6, GRK3, KDM4B, VDAC1, MCUB, ZNF821, TNFRSF14, SF3A1, TSEN54, ABHD4, ABHD14B, CCDC174, RAD21, PLEKHF2, SLC44A1, DNAJC1, CR1, PIGT, POMP, ST6GALNAC3, ARPC2, MCL1, MANBA, ST8SIA4, EPB41, MED30, TFPT, PIF1, ZFP36, LIME1, MFN1, DNAJA1, ZNF146, CD82, PNPLA7, HNRNPM, DUSP1, PIP4K2A, RNF10, FOXP4, NAA50, ANXA2, LGALS1, TMEM273, P2RX5, TCF3, ITGAX, ERP44, CORO2A, ATP6V0D1, NOP10, ARF6, USP15, LYRM4, MAZ, MAPRE2, LMAN2, MPP7, SPCS2, MT2A, CD53, NUP214, EHMT1, DR1, OGT, AFDN, LRCH3, OSGEP, SSPN, GCNT1, RAB11FIP1, ZHX2, LBR, CDR2, PGLS, NAAA, MPRIP, BPTF, ANXA7, MTPN, SMDT1, PPP1R15A, NT5C3A, ZNF10, MICAL1, CYFIP2, NRARP, PCSK7, SPTAN1, CYB561A3, ITGB7, UCP2, TLN1, RNF38, KCNG1, KDM6B, CDK2AP1, LPAR2, APLP2, CFLAR, TMT1A, GABPB1, TNFAIP8, LARS1, CENPM, ZCCHC2, ABI1, ARHGDIA, RBMS1, NUP62, ABHD5, GK, EMB, INPP5F, PRKCB, NIBAN3, HMGN2, SCPEP1, ABLIM1, WHAMM, RBCK1, NRIP1, TSPAN3, JAK2, MAD1L1, ANP32B, ABCC1, EIF4B, HSPA6, VGLL4, CYTH1, BCAR3, RRM2B, XBP1, METTL21A, ADK, PCBP2, SNRPD1, MZT2A, SEC24B, CASP4, FAU, GADD45A, DNAJB9, MGMT, RASGRP3, NFATC2, HNRNPF, GSTK1, BANP, RGS2, BTBD7, EPB41L2, TRAF3, NOP58, SCAMP2, TRAPPC1, NSA2, ARGLU1, RASGRP1, ELOVL5, ZDHHC14, NPC2, THRAP3, HSPA5, S1PR4, H1-3, SLC15A4, CCN2, AICDA, HERPUD2, DDX27, NCOR2, EEPD1, SLC39A7, DDI2, APEX1, CALU, IFNGR1, DCUN1D1, STT3A, LAX1, ZBTB1, ODF2L, CA5B, PPIB, SEC14L1, NDUFS5, ZNFX1, GLCCI1, PLIN2, TMEM154, KIF3B, MICU2, NUMA1, MSN, RERE, ELK3, PLD3, WIPI1, ELF1, GALC, OTUB1, SNX29, PFDN5, SYN3, ACOXL, AREG, LYN, N4BP2L2, ZNF318, CBFA2T3, PNN, ADARB1, ARHGAP9, ECE1, ISG15, TMX4, REX1BD, CXXC5, ENTPD1, LAMTOR2, PARP15, BTK, P4HA1, TTC39B, COBLL1, TRPV2, FCGRT, IFT57, OSBPL3, CYRIA, TTC39C, TUBA1A, DDIT4, NSD3, EPSTI1, TACC1, PLXNC1, CCT7, BHLHE40, PTMA, BACC1, DDX17, PPP1CA, GEM, RABAC1, TCF7, NME3, SLC75A1, PNRC1, SERPINB8, C12orf75, H4C3, CHD7, SNRPG, ATP2B4, SPCS1, BIN2, PCNX2, SNX10, JPT1, NUGGC, NMRK1, CDC42SE1, LRRFIP1, VAMP5, YPEL3, IFI6, TRPS1, EGR1, CD80, ANO6, SEC62, HYCC1, ITPR1, MEI1, BSCL2, TBL1X, SLC4A7, B2M, MEF2B, TRERF1, ITGB1, PGK1, LPIN1, CNPY3, HDAC9, PATJ, SNRPB, SKP1, ATP6V1F, YDJC, SLC12A9, NSMCE3, RNF24, PCBP1, STAMBPL1, ZNF215, RAB29, FAM117B, MAP1LC3A, PABPC1, DNMT1, CNN2, RAMP1, GSPT1, PTP4A2, TFRC, SERPINB1, LPXN, CCDC107, NFATC3, ANKRD11, ST13, ARF4, CDC42SE2, TAPT1, CAP1, SEL1L, TRMT112, CIRBP, SLC25A23, LYSET, EIF3A, EVI2A, EIF2AK3, PHF3, ATXN1, CCR1, SPRY1, CCDC138, TERF2IP, PFKFB3, TUBB6, AKT3, UPF3A, CD48, CCNY, AHNAK, NINJ1, IL2RG, ZHX3, JUN, GGA2, CD52, FAM177A1, TESC, MTDH, KYNU, C1orf162, COTL1, ASAP1, ARHGAP15, CD59, P2RY8, DYNLT1, BCLAF1, SAMD12, CTSZ, AKAP11, IL16, GADD45B, BEX2, GRK2, GLIPR1, CHPF, IER2, TSTD1, IRF8, SIDT1, CRYBG1, GPR34, ARL2, SLC38A5, MAP3K8, CRELD2, GMIP, NDUFB11, METRNL, RIPOR2, PACSIN2, BCL11A, TMSB4X, CCDC88A, IZUMO4, CREB5, MZB1, CALR, PPP3CA, DEF6, HDAC1, RNGTT, S100A10, MOB3A, SETBP1, COX8A, CCNH, SLC39A8, KIAA2013, LANCL1, IL6, SMS, ATAD2B, DSTN, SLC2A5, PDCD6IP, IGF2BP3, SHISAL2A, MGAT4A, CHST2, SRRM1, HIGD2A, SPAG1, FCMR, ATP8A1, ANKH, GALNT2, ATG16L2, SYPL1, KRTCAP2, LAPTM4A, BLOC1S1, CAT, CALM2, UBR7, PTPRC, TET2, PICALM, CTSD, PLD4, KCNH8, WDFY4, XYLT1, DYNLL1, MLEC, EIF2S3, RALGPS2, DBI, HLA-DPB1, NCKAP1L, CLEC2B, IL6ST, ZNF830, MYL12A, PDE7A, SATB1, C12orf57, KIF1B, ARF1, CNR1, SEC61A1, PPP6R1, MPHOSPH8, ASS1, COL4A4, SCAND1, NCF4, CORO1C, SLC49A4, BCL7A, TMEM259, CKAP2, EHBP1L1, ANTXR2, CDCA7L, BLK, KMO, STX5, PDE7B, DNAJC3, SELENOS, FCRLA, ABCB4, CCNG1, SHMT2, HLA-DOB, HSP90AB1, WBP2, ARID1B, RGS10, LITAF, SLAMF7, PSAP, CCPG1, UBXN11, HMGB2, SMAD2, PPP1R18, MTMR14, ZMYND11, CDC42EP3, NCOA3, RAP1B, EEF1A1, CLNS1A, FUT7, FAM111B, CD63, TMEM14B, IRAG2, DNAJC21, BCAS4, DENND4A, LPCAT1, CEP128, STAT3, POU2F2, MBNL1, MAP4K1, KHDRBS2, CTSC, EDF1, HSPA8, FCER2, PHF1, IGBP1, ESYT2, PPCDC, PIK3AP1, MYL6, SF1, RRAS2, LIMS1, TAF15, SH3KBP1, AKNA, ID3, SFPQ, FCRL4, SMG1, PBX4, GRAP2, PHTF2, RUBCN, VOPP1, HLA-A, ADAM8, GPRIN3, TWF2, RGS19, IFITM2, MYO9B, PRDX5, RNF19A, PAG1, PLCL2, TBXAS1, USP48, H1-10, BUB3, GPCPD1, PTPRM, HOPX, NIP7, ARHGAP5, RAB31, TMCC3, CHL1, TNS3, CDCA7, EEF1D, BLTP2, HECTD4, TLE5, SDCBP, SUN2, MED13L, RAN, ARHGEF7, SIGLEC10, PRKCD, CSNK2B, DNAJB14, CTNND1, FAM53B, HMCES, TPP1, HTT, IDI1, UBL7, MAML2, FNDC3B, PDE3B, SAR1B, RB1, SYNJ2, HNRNPDL, JCHAIN, BIRC3, UBAC2, UBE2L3, TAGLN2, ITGB2, HMOX1, RUBCNL, EEF1B2, TSC22D4, KLF9, NT5E, TGFBR2, EIF1AY, PKM, SMCHD1, GALNT6, COX7C, ATRX, SRSF7, ANAPC16, L3MBTL4, U2AF1L4, HSD17B4, PLGRKT, NCOR1, PARP9, PLCG2, PEBP1, HSP90AA1, UXT, LCP1, SLC2A3, BANK1, TRAFD1, TNPO3, AUTS2, GPR137B, DCC, TPST2, UBC, ZNF331, ZNF207, CD24, TMEM65, HSD17B8, GBP4, PECAM1, PREX1, SPTLC2, TMEM258, PIH1D1, TAP1, GAPT, SP140, TP53I3, MXI1, DRAP1, PAK2, EVI2B, HERC1, ADAM19, SAMSN1, ARPC3, CD200, ARRDC3, MPZL1, TRAK1, SOX5, RNF14, CMTM7, EFHD2, TTC9, CLTC, MYL12B, MEAF6, JAK1, RAP2A, RBM3, GAB1, KAT8, BTNL9, HCK, PSMA5, CLN8, MACF1, COL4A3, SCN3A, BTD, TBC1D7, ABCB1, N4BP2, LBH, TSC22D1, SPOCK2, CLMB, PHF23, RASSF6, TOR3A, ZBTB10, EML4, SNTB1, HLA-DPA1, SNX22, CNST, SHFL, B3GLCT, COX4I1, FMNL1, CHID1, H1-2, CIITA, TLE3, TMEM243, BACH2, R3HDM4, WIPF1, SYK, RAB30, ZFAND2A, SNAP23, CLDND1, JADE2, PRDM1, POU2AF1, ATP13A3, POLR2A, SPAG4, ZEB2, MPG, RASGEF1B, RFTN1, CARHSP1, SLC12A8, BBX, AGPAT5, MAPK8IP3, GPSM3, ATF5, PTPN22, NANS, CORO1B, EAF2, RORA, DMXL1, SPIDR, IL10RA, CELF2, ZBTB32, SLC39A3, TKT, SENP6, SNX5, CTSS, IRAK2, SEPTIN7, ENSA, RAP1A, TSPO, PRMT1, MBD2, FLNA, LRRC59, PDK1, CCR7, SMPDL3B, PRNP, GRB2, COPA, SUZ12, CEPT1, SPCS3, PRRC2B, STK4, VAV3, DOK1, MAST3, ARHGAP30, CASK, SLC16A3, ARHGAP17, GPX4, IMPDH2, GABARAP, DUSP10, TAF1D, ECH1, UQCRB, PLEKHA1, FKBP2, SNRPF, MEF2C, AGO2, GPR183, RANBP2, IL4R, IRF5, CHST11, BORCS5, SESN3, SELENOK, PYURF, MIDEAS, HNRNPC, CSDE1, CYBB, SARAF, TMA7, LGALS3, GON7, FNBP1, MYO1F, CLPTM1L, REL, ATP5MG, SHISA5, TOX, PPP3CC, IVNS1ABP, SH3BGRL3, LY75, JUP, PPFIBP2, TMF1, SYT1, SSBP2, DAAM1, ARL4C, ARID3A, DEK, MED28, CAMK2D, CMTM6, SON, GPR174, SNX6, IFI30, SRPRB, FRYL, IQSEC1, RNASE6, HMGN1, HIPK2, MARCKSL1, MALT1, TPST1, PHF20, HSPA1B, IRAK3, CLNK, SLAMF6, HSPB1, ARFRP1, NFKBID, RACK1, STK38L, BCL2L11, ATXN7L1, DENND6B, SDC1, EIF4A2, THEMIS2, MGAT5, NEK6, H3-3B, DIP2B, SERF2, GAPVD1, ARPC1B, ORAI2, SFMBT2, PTAFR, TGOLN2, EPOR, P2RX1, RCSD1, GRK5, CREM, LILRB1, RRBP1, SNX20, DENND2D, FGR, PTK2B, SND1, STAT6, ZNF880, SRSF10, MACROD2, ARHGAP24, SGK1, PCDH9, ANXA6, PAIP2, CD81, CKS2, CPNE5, IFNLR1, RALGDS, PARVG, PACS1, PFKP, NFIL3, ATM, MXD4, ADGRE5, CD86, RFX3, USP36, TAGAP, POLR2K, PPIA, TBC1D9, ANKRD13A, RABGAP1L, PLEKHG7, RGS13, SLC25A51, ARRDC2, ZFP36L2, APOL6, COCH, LMNA, ALG13, PAPOLA, TNFRSF13B, DOCK8, NGFR, HLA-C, MAPK1IP1L, RAB37, CD40, RUNX1, WNK1, STAG3, SLC25A19, LSM7, TAPBP, CCR6, CYTIP, PLEC, RHOG, RNASE4, CCND3, GEN1, HLA-DOA, PDE4B, PCBP3, WEE1, ACTB, DEGS1, ZNF580, KDELR1, HEG1, CD37, DBNDD2, RHOF, PURA, SEPTIN1, TPI1, SMARCA2, LIX1L, SPPL2A, CD164, AMFR, UQCR11, CFL1, BIN1, MX1, SSR3, PLAC8, CMPK1, ELK4, BCL6, SIGLEC6, ILKAP, STEAP1B, SEC11C, ARRB2, OGG1, SSR4, VPS51, STAP1, TAF10, SQSTM1, IFI27L2, TBCB, CYB5R3, PRCP, CCDC167, NME2, ZBTB16, ZBTB20, ZMYND8, FBXO10, EIF3L, MAP3K1, CCNI, PHTF1, JTB, ODC1, RFFL, TUBA1B, FGFR1OP2, CYSLTR1, CR2, FOXP1, MTHFD2, GLRX, MAN1A1, PIK3R5, KLHL14, HNRNPK, IL10, ACTN4, APBB1, CERS6, PRKCE, PDLIM1, KDELR2, LCK, LAIR1, BEST1, EIF4A1, PELI1, SRGAP2C, NOLC1, HNRNPA2B1, LYPLAL1, SP110, TNIP2, CDK13, PTPN6, KLHL6, HSP90B1, SH3BP5, CHPT1, RAB3GAP1, ADCY3, SNX9, TXNIP, BRD10, UGCG, ITPRIPL1, MAP4, MACC1, ZMIZ1, WDFY1, NCOA7, SMC6, RAC2, TLR10, TTC7A, MNDA, TBK1, SRM, SETDB2, ARID5B, DOCK2, GMFG, PSMB9, TFEB, NR4A2, NAB1, AHR, CD58, PMAIP1, STK17B, PLP2, FICD, NUDT3, PHACTR2, MBD5, EHD3, LYST, SSR2, SCML4, EMP3, FOXN3, ARHGAP45, MANEA, TEX9, ADD3, LY86, PTPN12, DUSP5, ALDOA, EID1, HLA-F, KMT2C, SUPT4H1, IFITM10, DPEP1, PDIA4, DNAJB1, TRIR, ARSA, CERS4, VPS37B, SYNGR1, FCHO1, CTSA, ILK, PKIG, AMD1, PTPN9, ZSCAN18, ARF5, ARB2A, COL19A1, HHEX, SYTL3, MAF1, TXLNB, SAT1, DUSP6, APRT, TMED10, PIP5K1A, SHISA8, KDM5A, ERP29, DDX21, KHDRBS1, CHORDC1, TAMALIN, GSTP1, GCLC, TMEM35B, POLR2G, PLEKHA2, NBEAL2, WDR74, IRF4, HLA-DRB5, SH3GL1, KCNN3, SLBP, SMAP2, GPHN, TALDO1, TXNDC5, HNRNPL, TRIM22, ECHS1, PXDC1, CD55, HPCAL1, SEL1L3, PTMS, GPR132, OTUD1, XPC, PGM3, HNRNPUL2, REV3L, STMN1, CNPPD1, ALDH1L2, SRGAP2, ADA, CHAC1, PPIG, TRIM44, TTC13, AIP, CFAP36, SCMH1, DDX39A, TMEM176B, RUNX3, GNPTAB, KPNA2, ZCCHC10, DOCK4, KDM4C, TNFRSF17, AFTPH, ISCU, RHOQ, DAPP1, RCN2, BIK, HIF1A, CDK6, LNPEP, HAGHL, ATP6V0E1, GAS6, PRPSAP2, AGPAT4, PLEKHG1, SHKBP1, STK10, UBE2D2, SELENOF, FIS1, ARID2, HCST, TRIO, VEZT, GBP2, SIK3, NUCB2, DNM3, SRGAP2B, GNA13, FARS2, ST3GAL1, DERL3, S100A11, TMUB2, S1PR1, ZBED2, FGD2, CAPNS1, RABGEF1, TCF4, TMEM117, SMARCC1, ZBP1, HNRNPD, SECISBP2L, SESTD1, TPD52, GCA, PABPN1, DYRK2, TAF7, CARD16, RANBP9, TECR, RILPL2, INPP5D, TPM4, EIF3E, VPS25, TCL1A, EIF4EBP3, YWHAB, ATP6V1A, DUSP22, STIM2, ADAM28, DUSP8, HGSNAT, NACA, GRAMD1C, CAPN2, HIVEP3, SEC24D, PFKL, ALPL, IGFLR1, MPEG1, PABPC4, TMC6, SC5D, ACTR2, AIM2, FLII, PDCD4, PEA15, PIM1, SOCS1, LMO2, C5orf15, FTH1, HINT1, PAWR, LTB, RHOC, ATF7IP, LAT2, FAM177B, RBPJ, NOTCH2, PYHIN1, CDK2AP2, KLF12, STK17A, PARP4, C1QBP, SEC61G, CD72, BBLN, B4GALT1, NLRC3, PTPRJ, VAMP2, SIPA1, THRB, TRIB1, MANF, RBM15B, BIRC6, ATP6V0A1, ARLN, EEA1, CASP8, SUMO2, UBE2N, KIAA0040, LARGE1, SKAP1, TYMP, JARID2, EEIG1, AFF1, ELL3, ENO1, CD70, TADA3, JUND, RASSF5, MIF, CSK, UBALD2, USP53, PSIP1, NCBP3, ARL6IP4, CD47, VAV2, IVD, HK1, SELENOH, PSME4, DENND1B, MS4A1, PALM2AKAP2, QPRT, CEMIP2, DBNL, ITGA4, PDXK, CD99, ZC3H6, FGD3, GNG7, HLA-DMB, RO60, CST3, NFATC1, PIK3R6, ST6GAL1, PAN3, SLC35B1, RAPGEF1, OXSR1, SUB1, MRPS6, DEF8, ZBTB38, TSPAN33, SNN, TRAP1, TNFSF11, HSBP1, SET, SSH2, ARPC4, AFF4, DOK2, SIT1, GUSB, EBI3, DERL1, UBE2H, ZC3HAV1, FTL
